Source: Rummagene, which extracts columns of genes from supplementary tables. Genes are given as human symbols even where the study used another organism, and not in the table's order.

Genes (359): AAK1, ABL2, ACVR1, ACVR1B, ACVR2A, ACVR2B, ACVRL1, AKT1, AKT2, AKT3, ALK, ANKK1, AURKA, AURKB, AURKC, AXL, BLK, BMP2K, BMPR1A, BMPR1B, BMPR2, BMX, BRAF, BRSK1, BRSK2, BTK, BUB1, CAMK1, CAMK1D, CAMK1G, CAMK2A, CAMK2B, CAMK2D, CAMK2G, CAMK4, CAMKK1, CAMKK2, CASK, CDC42BPA, CDC42BPB, CDC42BPG, CDK11A, CDK11B, CDK13, CDK14, CDK15, CDK16, CDK17, CDK18, CDK2, CDK3, CDK4, CDK5, CDK7, CDK8, CDK9, CDKL1, CDKL2, CDKL3, CDKL5, CHEK1, CHEK2, CHUK, CILK1, CIT, CLK1, CLK2, CLK3, CLK4, COQ8A, COQ8B, CSF1R, CSK, CSNK1A1, CSNK1A1L, CSNK1D, CSNK1E, CSNK1G1, CSNK1G2, CSNK1G3, CSNK2A1, CSNK2A2, DAPK1, DAPK2, DAPK3, DCLK1, DCLK2, DCLK3, DDR1, DDR2, DMPK, DSTYK, DYRK1A, DYRK1B, DYRK2, EGFR, EIF2AK1, EIF2AK2, EPHA1, EPHA2, EPHA3, EPHA4, EPHA5, EPHA6, EPHA7, EPHA8, EPHB1, EPHB2, EPHB3, EPHB4, EPHB6, ERBB2, ERBB3, ERBB4, ERN1, FER, FES, FGFR1, FGFR2, FGFR3, FGFR4, FGR, FLT1, FLT3, FLT4, FRK, FYN, GAK, GRK1, GRK2, GRK3, GRK4, GRK7, GSK3A, GSK3B, HASPIN, HCK, HIPK1, HIPK2, HIPK3, HIPK4, HUNK, IGF1R, IKBKB, IKBKE, INSR, INSRR, IRAK1, IRAK3, IRAK4, ITK, KDR, KIT, LATS1, LATS2, LCK, LIMK1, LIMK2, LRRK2, LTK, LYN, MAK, MAP2K1, MAP2K2, MAP2K3, MAP2K4, MAP2K5, MAP2K6, MAP2K7, MAP3K1, MAP3K10, MAP3K11, MAP3K13, MAP3K15, MAP3K19, MAP3K2, MAP3K20, MAP3K3, MAP3K4, MAP3K5, MAP3K6, MAP3K9, MAP4K1, MAP4K2, MAP4K3, MAP4K4, MAP4K5, MAPK1, MAPK10, MAPK15, MAPK3, MAPK7, MAPK8, MAPK9, MAPKAPK2, MAPKAPK5, MARK1, MARK2, MARK3, MARK4, MAST1, MATK, MELK, MERTK, MET, MINK1, MKNK1, MKNK2, MST1, MST1R, MTOR, MUSK, MYLK, MYLK2, MYLK4, MYO3A, MYO3B, NEK1, NEK10, NEK11, NEK2, NEK3, NEK4, NEK5, NEK6, NEK7, NEK9, NIM1K, NLK, NTRK1, NTRK2, NTRK3, NUAK1, NUAK2, OSR1, PAK1, PAK2, PAK3, PAK4, PAK5, PAK6, PDGFRA, PDGFRB, PDPK1, PHKG1, PHKG2, PI4KB, PIK3C2B, PIK3C2G, PIK3C3, PIK3CA, PIK3CB, PIK3CD, PIK3CG, PIKFYVE, PIM1, PIM2, PIM3, PIP4K2B, PIP4K2C, PIP5K1A, PIP5K1C, PKMYT1, PKN1, PKN2, PLK1, PLK2, PLK3, PLK4, PRKCD, PRKCE, PRKCH, PRKCI, PRKCQ, PRKD1, PRKD2, PRKD3, PRKG1, PRKG2, PRKX, PTK2, PTK2B, PTK6, RAF1, RET, RIOK1, RIOK2, RIOK3, RIPK1, RIPK2, RIPK4, ROCK1, ROCK2, ROS1, RPS6KB1, SBK1, SGK1, SGK2, SGK3, SIK2, SIK3, SLK, SNRK, SRC, SRMS, SRPK1, SRPK2, SRPK3, STK10, STK11, STK16, STK17A, STK17B, STK24, STK25, STK26, STK3, STK32A, STK32B, STK32C, STK33, STK35, STK36, STK38L, STK39, SYK, TAOK1, TAOK2, TAOK3, TBK1, TEC, TEK, TESK1, TGFBR1, TGFBR2, TIE1, TLK1, TLK2, TNIK, TNK1, TNK2, TNNI3K, TRPM6, TSSK1B, TSSK3, TTK, TXK, TYRO3, ULK1, ULK2, ULK3, VRK2, WEE1, WEE2, WNK1, WNK2, WNK3, WNK4, ZAP70
Column: can-21-3652_supplementary_table_s1_suppst1.xls-US073-0016151-O_GVW001-01-p-000-DiscoveRx_Gene_Symbol
Caption: Click here for additional data file

Genes (389): AAK1, ABL1, ABL2, ACVR1, ACVR1B, ACVR2A, ACVR2B, ACVRL1, AKT1, AKT2, AKT3, ALK, ANKK1, AURKA, AURKB, AURKC, AXL, BLK, BMP2K, BMPR1A, BMPR1B, BMPR2, BMX, BRAF, BRSK1, BRSK2, BTK, BUB1, CAMK1, CAMK1D, CAMK1G, CAMK2A, CAMK2B, CAMK2D, CAMK2G, CAMK4, CAMKK1, CAMKK2, CASK, CDC42BPA, CDC42BPB, CDC42BPG, CDK11A, CDK11B, CDK13, CDK14, CDK15, CDK16, CDK17, CDK18, CDK19, CDK2, CDK3, CDK4, CDK5, CDK7, CDK8, CDK9, CDKL1, CDKL2, CDKL3, CDKL5, CHEK1, CHEK2, CHUK, CILK1, CIT, CLK1, CLK2, CLK3, CLK4, COQ8A, COQ8B, CSF1R, CSK, CSNK1A1, CSNK1A1L, CSNK1D, CSNK1E, CSNK1G1, CSNK1G2, CSNK1G3, CSNK2A1, CSNK2A2, DAPK1, DAPK2, DAPK3, DCLK1, DCLK2, DCLK3, DDR1, DDR2, DMPK, DSTYK, DYRK1A, DYRK1B, DYRK2, EGFR, EIF2AK1, EIF2AK2, EIF2AK4, EPHA1, EPHA2, EPHA3, EPHA4, EPHA5, EPHA6, EPHA7, EPHA8, EPHB1, EPHB2, EPHB3, EPHB4, EPHB6, ERBB2, ERBB3, ERBB4, ERN1, FER, FES, FGFR1, FGFR2, FGFR3, FGFR4, FGR, FLT1, FLT3, FLT4, FRK, FYN, GAK, GRK1, GRK2, GRK3, GRK4, GRK7, GSK3A, GSK3B, HASPIN, HCK, HIPK1, HIPK2, HIPK3, HIPK4, HUNK, IGF1R, IKBKB, IKBKE, INSR, INSRR, IRAK1, IRAK3, IRAK4, ITK, JAK1, JAK2, JAK3, KDR, KIT, LATS1, LATS2, LCK, LIMK1, LIMK2, LRRK2, LTK, LYN, MAK, MAP2K1, MAP2K2, MAP2K3, MAP2K4, MAP2K5, MAP2K6, MAP2K7, MAP3K1, MAP3K10, MAP3K11, MAP3K12, MAP3K13, MAP3K14, MAP3K15, MAP3K19, MAP3K2, MAP3K20, MAP3K3, MAP3K4, MAP3K5, MAP3K6, MAP3K7, MAP3K9, MAP4K1, MAP4K2, MAP4K3, MAP4K4, MAP4K5, MAPK1, MAPK10, MAPK11, MAPK12, MAPK13, MAPK14, MAPK15, MAPK3, MAPK4, MAPK6, MAPK7, MAPK8, MAPK9, MAPKAPK2, MAPKAPK5, MARK1, MARK2, MARK3, MARK4, MAST1, MATK, MELK, MERTK, MET, MINK1, MKNK1, MKNK2, MST1R, MTOR, MUSK, MYLK, MYLK2, MYLK3, MYLK4, MYO3A, MYO3B, NEK1, NEK10, NEK11, NEK2, NEK3, NEK4, NEK5, NEK6, NEK7, NEK9, NLK, NTRK1, NTRK2, NTRK3, NUAK1, NUAK2, OXSR1, PAK1, PAK2, PAK3, PAK4, PAK5, PAK6, PDGFRA, PDGFRB, PDPK1, PHKG1, PHKG2, PI4KB, PIK3C2B, PIK3C2G, PIK3C3, PIK3CA, PIK3CB, PIK3CD, PIK3CG, PIKFYVE, PIM1, PIM2, PIM3, PIP4K2B, PIP4K2C, PIP5K1A, PIP5K1C, PKMYT1, PKN1, PKN2, PLK1, PLK2, PLK3, PLK4, PNCK, PRKAA1, PRKAA2, PRKACA, PRKACB, PRKCD, PRKCE, PRKCH, PRKCI, PRKCQ, PRKD1, PRKD2, PRKD3, PRKG1, PRKG2, PRKX, PRP4K, PTK2, PTK2B, PTK6, RAF1, RET, RIOK1, RIOK2, RIOK3, RIPK1, RIPK2, RIPK4, ROCK1, ROCK2, ROS1, RPS6KA1, RPS6KA2, RPS6KA3, RPS6KA4, RPS6KA5, RPS6KA6, RPS6KB1, SBK1, SGK1, SGK2, SGK3, SIK1, SIK2, SLK, SNRK, SRC, SRMS, SRPK1, SRPK2, SRPK3, STK10, STK11, STK16, STK17A, STK17B, STK24, STK25, STK26, STK3, STK32A, STK32B, STK32C, STK33, STK35, STK36, STK38, STK38L, STK39, STK4, SYK, TAOK1, TAOK2, TAOK3, TBK1, TEC, TEK, TESK1, TGFBR1, TGFBR2, TIE1, TLK1, TLK2, TNIK, TNK1, TNK2, TNNI3K, TRPM6, TSSK1B, TSSK3, TTK, TXK, TYK2, TYRO3, ULK1, ULK2, ULK3, VRK2, WEE1, WEE2, WNK1, WNK2, WNK3, WNK4, YES1, ZAP70
Column: can-21-3652_supplementary_table_s1_suppst1.xls-US073-0016151-O_GVW001-01-p-000-Entrez_Gene_Symbol
Caption: Click here for additional data file

Paper: PMC9620869
